Paper: PMC7064548
Gene lists read by software from the paper's tables and supplementary files (Rummagene). Names were converted to human gene symbols, whatever the organism studied; row order is not kept.

Column: Table_10.xlsx-Planilha1-Unnamed_2
Caption: were replicated (padj < 0.05), when we included more female controls (group 2) ( **Supplementary Table S10**)  Click here for additional data file
Genes (212): HSPB1, SLC4A1, FAM171A1, FOXRED2, LRFN3, RPL39, PLCH2, HERC2, KNTC1, CLEC16A, GUK1, OBSCN, PRDX5, MYB, MCM4, DST, H2AC25, MSH6, GPX1, STARD9, CCDC142, DACH1, IRS1, DIS3L2, BLVRB, TJP3, CFH, ELOF1, ZNF142, EPS8, GYPC, ADGRL1, POMC, CLSTN1, ZCCHC8, NR4A1, AKAP12, VSIG4, QRICH2, ITSN1, SKP2, TTYH2, CASP6, FAN1, C12orf75, RIC8B, TUBB2A, FAF2, CEP70, DAAM1, PTK2, CEP72, TAL1, HBM, ST6GALNAC4, TNS1, DNAAF5, TNNT1, DOCK9, CNTNAP1, CHERP, SLC20A2, VWCE, SMIM11, USP54, EPHA4, OSBP2, FLT3, TBC1D16, FKBP9, CCDC86, CMC1, MGST1, COQ10A, PHLDB2, ALAS2, GFOD1, PDZK1IP1, EIF2AK4, NFXL1, NPRL3, TPGS2, PACSIN1, FBXW8, ZNF669, WDFY4, PMEL, SBK1, UBXN8, HBD, CARMIL3, NPHP4, BAG1, NREP, SYNPO, SNED1, CRACR2A, FOCAD, PCNX2, OTUD3, SETBP1, LRRC8B, KLC3, DMTN, KGD4, SLC38A5, NEK8, ZDHHC8, ZNF615, MYO7A, SGSM1, THADA, AFG3L2, AUTS2, SYNE3, PBX4, DNA2, QDPR, FUNDC2, PLEKHM3, PCDH12, FNIP2, AHDC1, POLH, RUNDC3A, ZNF83, STRADB, MVB12B, PHC3, AAK1, RAD54L2, GTSF1, BICRA, SUFU, FANCD2, AFAP1L2, ZFYVE9, TRIO, NTAQ1, CDC23, ZFTA, SMIM24, ORM2, ECSIT, L3MBTL1, BCL9, COL4A4, SELENBP1, PLEK2, MYL4, STAG3, PTMS, ETV7, NR1D1, TUBG2, GGTA1, ARHGAP33, IQCN, ACACB, PRIM2, VPS13B, NECTIN2, DNAJB2, OPTN, TSNARE1, FKBP8, S100B, PIAS3, EMC3, FICD, ZCCHC14, TEX2, ACACA, SLC6A8, KLF1, GPR174, EPB42, PPP1R13B, POLR1E, GRB10, CEP290, PDE1B, ZMYM3, NCAM1, DIS3L, PALB2, PIGC, DUOX1, ZNF250, NAV1, SIDT1, HBQ1, DLG5, UFSP2, KEL, VENTX, ANO8, PAXIP1, KIAA1671, PBLD, AHSP, YBX3, ARHGEF19, RILP, DLEC1, GATA1, UTP20, CADM1, CDK20, POLR2A, FGFR1, EDC4

Column: Table_9.docx-0-Gene_Name
Caption: individual II.3. No gene exhibited a significantly decreased value in both comparison groups ( **Supplementary Table S9**)  Click here for additional data file
Genes (87): SH2D1A, FAM3A, RENBP, GDI1, RTL8C, MAP7D3, TENM1, PHF6, EOLA2, SLC10A3, AIFM1, DKC1, MBNL3, PDZD4, HTATSF1, MMGT1, TMEM185A, VMA21, ARHGEF6, RBMX2, MTMR1, FAM50A, RTL8A, XPNPEP2, SASH3, PLXNA3, CD99L2, RAB33A, IDS, PABIR2, ZNF75D, RBMX, ATP11C, NAA10, DNASE1L1, FHL1, IRAK1, MCF2, ABCD1, HPRT1, FUNDC2, EOLA1, SLC25A14, CETN2, TMLHE, XIAP, SLC6A8, NSDHL, ENOX2, MTM1, HCFC1, HMGB3, UTP14A, SSR4, IKBKG, STK26, ZDHHC9, CD40LG, GAB3, CCNQ, VBP1, RAP2C, ZNF185, PABIR3, ZNF280C, G6PD, MOSPD1, ARHGAP4, RPL10, OCRL, LAGE3, EMD, SLC9A6, UBL4A, MPP1, STAG2, INTS6L, BCORL1, ELF4, ATP6AP1, BCAP31, BRCC3, TKTL1, IDH3G, FLNA, MECP2, FMR1

Column: Table_6.xlsx-Plan1-Unnamed_1
Caption: counts in at least in one of the samples (individual II.3 or control) ( **Supplementary Table S6**)  Click here for additional data file
Genes (113): IKBKG, SASH3, IGSF1, ZNF280C, DNASE1L1, ZNF275, FAM50A, CD99L2, FMR1, HPRT1, IRAK1, FLNA, ATP11C, FHL1, CCNQ, TMEM185A, G6PD, SLC9A6, MAP7D3, HTATSF1, RBMX, STAG2, IDH3G, ZNF449, PABIR3, GABRE, RENBP, PNMA3, MECP2, HMGB3, L1CAM, NAA10, VBP1, SLC25A14, RPL10, SSR4, GAB3, EMD, TMLHE, MPP1, LDOC1, TMEM187, TKTL1, SLC10A3, ARHGAP4, VMA21, MMGT1, PHF6, MCF2, PDZD4, FUNDC2, LAGE3, AIFM1, MBNL3, RTL8A, PLXNB3, GDI1, ARHGEF6, AFF2, BGN, ABCD1, RAB33A, ATP2B3, SLC6A8, BRCC3, MAGEC3, TREX2, TENM1, SLITRK4, RBMX2, INTS6L, VAMP7, PABIR2, F8A3, ZNF185, DKC1, ELF4, OCRL, ATP6AP1, ENOX2, GPC4, MTM1, SRPK3, XIAP, EOLA1, ADGRG4, CD40LG, F8, MOSPD1, BCAP31, ZDHHC9, HCFC1, XPNPEP2, F8A1, RAP2C, SH2D1A, ZNF75D, PLXNA3, SPRY3, BCORL1, MAGEC1, CLIC2, STK26, UBL4A, CETN2, IDS, RTL8C, RAB39B, UTP14A, FAM3A, NSDHL, MTMR1, EOLA2

Column: Table_5.docx-0-Gene
Caption: indels were found from the proximal array-CGH breakpoint until the end of X-chromosome ( **Supplementary Table S5**)  Click here for additional data file
Genes (10): WAS, CD99, AP1S2, MCTS1, DDX3X, TMSB4X, THOC2, PGRMC1, CYBB, RBM3

Column: Table_4.docx-0-Gene_s
Caption: near to complete XCI skewing observed in the blood sample of individual II.3 ( **Supplementary Table S4**)  Click here for additional data file
Genes (13): DOCK11, PCSK1N, GK, WDR13, SASH3, TBC1D25, IRAK1, TIMM17B, DDX3X, ZMAT1, RPS4X, RBM3, IDS

Column: Table_7.docx-0-Gene_ID; Table_7.docx-0-Gene_Name
Caption: analysis of X-linked genes outside the deletion revealed 15 other genes differentially expressed ( **Supplementary Table S7**)  Click here for additional data file
Genes (15): GPR174, DMD, PCDH11X, SLC38A5, BEND2, VSIG4, ADGRG4, NRK, ZMYM3, COL4A5, POF1B, SLC6A8, FUNDC2, GATA1, RPL39
